Source: Rummagene, which extracts columns of genes from supplementary tables. Genes are given as human symbols even where the study used another organism, and not in the table's order.

Genes (27): AMBRA1, ATG101, ATG16L1, ATG5, ATG7, HTT, INS, IRS2, MTMR14, PIK3C3, PSMC3, PSMC4, PSMC5, PSMC6, PSMD11, PSMD12, PSMF1, PTEN, RAB39B, RB1CC1, RUBCN, TBK1, TRAF6, TSC1, TSC2, UVRAG, VMP1
Column: 702_2021_Article_2431.nxml--Gene_name
Caption: how protein clearance mechanisms impinge on disease and their potential for therapeutics. In Table **1**  List of components of the UPS and autophagy related to proteinopathiesPIK3C3PTENTRAF6INSTBK1IRS2HDTSC1TSC2RAB39BBECNADATG7ATG5RB1CC1ATG16L1ATG2ATG9AMBRA1MTMR14RUBCNATG101VMP1UVRAGC9ORF72PSMD12PSMD11PSMC4PSMC6PSMC3PSMC5PSMF1

Paper: PMC8541819
